Source: Rummagene, which extracts columns of genes from supplementary tables. Genes are given as human symbols even where the study used another organism, and not in the table's order.

Genes (6): CDH1, CDH2, GAPDH, SNAI1, TWIST1, VIM
Column: datasheet2.docx-0-Target_gene
Caption: Click here for additional data file

Paper: PMC8104086
